Gene lists read by software from the paper's tables and supplementary files (Rummagene). Names were converted to human gene symbols, whatever the organism studied; row order is not kept.

Genes (10): F7, F12, F10, F5, F8, F3, F11, ATP5PF, F2, F9
Column: ANA-88-18-s001.docx-0-Family_ID
Caption: in Figure 1, and clinical features are summarized in the Table and Supplementary Table **S1**  Table S1. Neuro‐ophthalmological analysis. Table S2. AFG3L2 pathogenic variants reported in SCA28, SPAX5, and OA patients  Click here for additional data file

Paper: PMC7383914
